Paper: PMC6826324
Source: Rummagene, which extracts columns of genes from supplementary tables. Genes are given as human symbols even where the study used another organism, and not in the table's order.

Column: or-42-06-2450.nxml--Gene_symbol
Caption: AS events involved in each AS signature and final prognostic model are listed in **Table I**  Detailed information of specific AS events involved in each AS signature and final prognostic modelABI1SWI5CES1NOP16PPIL2RNH1HSD17B14RALBFXYD5RNF19BIP6K2TXNDC17RCHY1AURKAIP1RPL13PLEKHH3CAPGTRMT1ATG9AECI2MLST8GPR75-ASB3FAM107BFXNCLDN5TUBB3NFYCMTFR1LCMC2PPP2R1BSLC39A14RAB6AFAM92A1KIAA1468MOKMBD6C9orf9PSMC5NUDT22PRR23CHSF1MRPL2SNRPNSEC11ATPM3STARD3NLC14orf2ARHGEF1SFSWAPAFMIDERBB2IPPRRX1MASP1SLC4A4PLCH2L3HYPDHAGAP1
Genes (57): RAB6A TXNDC17 SNRPN HSF1 ERBIN NOP16 FXYD5 ATP5MJ SLC4A4 SLC39A14 STARD3NL NUDT22 NFYC MBD6 L3HYPDH AFMID CAPG PLEKHH3 HSD17B14 CMC2 AGAP1 RNH1 RELCH MLST8 FAM107B PPIL2 RALB FXN AURKAIP1 TUBB3 ECI2 SFSWAP ARHGEF1 PRR23C PSMC5 CLDN5 MASP1 ATG9A SPACA9 PRRX1 PLCH2 MTFR1L SEC11A RCHY1 ABI1 MRPL2 RPL13 TPM3 IP6K2 RNF19B PPP2R1B CES1 MOK CIBAR1 GPR75-ASB3 SWI5 TRMT1
